Paper: PMC5787707
Gene lists read by software from the paper's tables and supplementary files (Rummagene). Names were converted to human gene symbols, whatever the organism studied; row order is not kept.

Column: MSB-14-e8064-s010.xlsx-Dataset_EV1-Targeted_Gene
Caption: that are annotated with gene ontology (GO) terms of various post‐translational modifications (Fig EV2, **Dataset EV1**)  Dataset EV1  Click here for additional data file
Genes (1428): AAAS, AAK1, ABCC1, ABL1, ABL2, ACP1, ACP4, ACP5, ACP7, ACVR1, ACVR1B, ACVR1C, ACVR2B, ACVRL1, ADCK5, ADGRA3, ADK, ADPGK, ADRB2, AGK, AIMP2, AK1, AK2, AK3, AK5, AK7, AK9, AKAP1, AKAP10, AKAP11, AKAP12, AKAP13, AKAP4, AKAP8, AKT1, AKT2, AKT3, AKTIP, ALK, ALPG, ALPI, ALPK1, ALPK2, ALPK3, ALPL, ALPP, AMFR, ANAPC1, ANAPC2, ANAPC5, ANGPT1, ANKK1, ANKZF1, AREL1, ARHGAP26, ARIH1, ARRB1, ARRDC3, ARRDC4, ASB1, ASB10, ASB11, ASB12, ASB13, ASB14, ASB15, ASB16, ASB18, ASB2, ASB5, ASB6, ASB8, ASB9, ATG3, ATG5, ATG7, ATM, ATP23, ATR, AURKA, AURKB, AURKC, AXIN1, AXL, BAG6, BAIAP2, BAIAP2L1, BARD1, BCKDK, BCL11A, BCL2, BCOR, BCR, BFAR, BIRC2, BIRC3, BIRC5, BIRC6, BLK, BLM, BLMH, BMI1, BMPR1B, BMPR2, BMX, BPNT2, BRAF, BRAP, BRCC3, BRD2, BRD4, BRDT, BRSK1, BRSK2, BTK, BTRC, BUB1, BUB1B, BUB3, C17orf75, CA3, CACUL1, CAD, CALM1, CALM3, CAMK1, CAMK1D, CAMK2A, CAMK2B, CAMK2D, CAMK2G, CAMKK2, CAMKV, CAND1, CAND2, CARD11, CARD14, CASK, CASS4, CBL, CBLC, CBLL1, CBLL2, CBX2, CBX4, CBX8, CCDC22, CCL5, CCNB1, CCNB1IP1, CCND1, CCNE1, CCNF, CCNH, CCNK, CCT2, CDADC1, CDC14A, CDC16, CDC23, CDC25A, CDC25B, CDC25C, CDC27, CDC34, CDK1, CDK10, CDK13, CDK16, CDK17, CDK18, CDK2, CDK20, CDK4, CDK5, CDK5R1, CDK5RAP3, CDK6, CDK8, CDK9, CDKL2, CDKL4, CDKL5, CENPF, CENPS, CENPX, CEP43, CERK, CERKL, CERT1, CETN2, CHEK1, CHKB, CHMP3, CHUK, CIB2, CIB3, CILK1, CISH, CIT, CKB, CKM, CKMT1A, CKMT2, CLK1, CLK2, CLK3, CLU, CMPK1, CMPK2, CNKSR1, CNKSR3, CNOT4, COASY, COMMD1, COMMD3, COP1, COQ8A, COQ8B, CPNE3, CRBN, CRIM1, CRY1, CSF1R, CSNK1E, CSNK1G2, CSNK1G3, CSNK2A1, CSNK2A2, CSNK2A3, CSNK2B, CTDNEP1, CTDP1, CTDSP1, CTDSP2, CTDSPL, CTDSPL2, CTR9, CUL1, CUL2, CUL3, CUL4A, CUL4B, CUL5, CUL7, CUL9, DAPK1, DAPK2, DAPK3, DAXX, DCAF1, DCAF10, DCAF11, DCAF12, DCAF15, DCAF4, DCAF5, DCAF6, DCAF7, DCAF8, DCK, DCLK1, DCLK3, DDB1, DDB2, DDR1, DDR2, DERL1, DGKB, DGKD, DGKE, DGKG, DGKH, DGKK, DGKQ, DGKZ, DGUOK, DISC1, DLG1, DLG2, DLG3, DLG4, DLG5, DLGAP5, DMPK, DNAJA1, DNAJA3, DNAJB2, DNAJC6, DOK1, DOLK, DOLPP1, DTX1, DTX3L, DTYMK, DUSP1, DUSP12, DUSP16, DUSP19, DUSP2, DUSP22, DUSP4, DUSP5, DUSP8, DUT, DYRK1B, DYRK4, DZIP3, E4F1, EEF2K, EFEMP1, EFNA3, EFNA4, EFNA5, EFNB3, EGFR, EIF2AK1, EIF2AK3, EIF2AK4, EIF3F, ELOA, ELOA2, ELOB, ELP1, ENC1, ENG, ENOPH1, ENPP2, EPHA1, EPHA10, EPHA2, EPHA3, EPHA4, EPHA5, EPHA6, EPHA7, EPHA8, EPHB1, EPHB2, EPHB4, EPHB6, EPHX2, EPM2A, EPS8L1, ERBB3, ERBB4, ERCC3, ERCC8, ERN1, ETNK1, ETNK2, EVI5L, EXOSC10, EYA1, EYA2, EYA3, EYA4, FAM20B, FANCF, FANCI, FANCL, FASTK, FASTKD1, FASTKD2, FASTKD4, FBP2, FBXL14, FBXL19, FBXL2, FBXL20, FBXL3, FBXL4, FBXL5, FBXL6, FBXL7, FBXO10, FBXO11, FBXO2, FBXO21, FBXO22, FBXO24, FBXO25, FBXO3, FBXO31, FBXO32, FBXO33, FBXO4, FBXO40, FBXO5, FBXO6, FBXO7, FBXW11, FBXW2, FBXW5, FBXW7, FBXW8, FCRL2, FCSK, FEM1B, FER, FGFR2, FGFR3, FGFR4, FGFRL1, FGGY, FIG4, FKBP1A, FLT1, FLT3LG, FLT4, FN3K, FN3KRP, FRK, FYN, FZR1, G2E3, G6PC1, G6PC2, GAK, GALK1, GAN, GCK, GCKR, GIT1, GIT2, GK, GK5, GKAP1, GLMN, GLYCTK, GNE, GRK1, GRK2, GRK3, GRK5, GRK6, GRK7, GSK3A, GSK3B, GTF2H3, GTPBP4, GUCY2C, GUCY2D, GUK1, HACE1, HASPIN, HCK, HDAC6, HDAC7, HECTD1, HECTD2, HECTD3, HECTD4, HECW1, HECW2, HERC1, HERC2, HERC4, HERC5, HERC6, HFE, HIPK1, HIPK3, HIPK4, HK2, HKDC1, HMGA2, HSPA1A, HSPA5, HSPB8, HSPBP1, HUNK, HUS1, HUWE1, IBTK, IDNK, IFIH1, IGF1R, IKBKE, ILK, ILKAP, IMPA1, IMPA2, INPP1, INPP4A, INPP4B, INPP5B, INPP5D, INPP5K, INPPL1, INSR, INSRR, IP6K2, IP6K3, IPMK, IRAK1, IRAK2, IRAK4, ITCH, ITK, ITPK1, ITPKA, ITPKB, ITPKC, JAK3, KALRN, KCNH1, KCNH2, KCNH3, KCNH4, KCNH5, KCNH8, KCTD10, KCTD11, KCTD13, KDM2B, KDR, KHK, KIDINS220, KIT, KLHL10, KLHL13, KLHL17, KLHL2, KLHL20, KLHL22, KLHL25, KLHL40, KLHL41, KLHL7, KLHL8, KSR1, LAMTOR3, LATS1, LATS2, LCK, LHPP, LIMK1, LMBR1, LMO7, LMTK1, LMTK2, LNPEP, LNX1, LPIN1, LPIN3, LRGUK, LRRC41, LRRK2, LRSAM1, LTN1, LYN, MAD1L1, MAD2L1, MADD, MAGEC2, MAGI2, MAGI3, MAK, MALT1, MAP2K1, MAP2K2, MAP2K3, MAP2K4, MAP2K5, MAP2K6, MAP3K1, MAP3K11, MAP3K12, MAP3K13, MAP3K14, MAP3K15, MAP3K19, MAP3K2, MAP3K21, MAP3K3, MAP3K4, MAP3K5, MAP3K7, MAP3K8, MAP3K9, MAP4K1, MAP4K3, MAP4K4, MAP4K5, MAPK1, MAPK10, MAPK12, MAPK14, MAPK4, MAPK7, MAPK8, MAPK8IP1, MAPK8IP2, MAPK8IP3, MAPKAP1, MAPKAPK2, MAPKAPK3, MAPKBP1, MARCHF1, MARCHF10, MARCHF3, MARCHF4, MARCHF5, MARCHF6, MARCHF7, MARCHF8, MARCHF9, MARK1, MARK2, MARK3, MARK4, MAST1, MAST2, MAST3, MAST4, MASTL, MATK, MDP1, MED1, MED12, MED17, MED23, MED24, MED31, MED6, MELK, MERTK, MGRN1, MIB1, MIB2, MINK1, MIP, MKNK2, MKRN1, MKRN3, MLKL, MMD2, MOK, MOS, MPP1, MPP2, MPP3, MPP4, MPRIP, MST1R, MTA1, MTM1, MTMR10, MTMR11, MTMR2, MTMR3, MTMR6, MTMR7, MTMR8, MTOR, MUSK, MVK, MYLK2, MYLK3, MYLK4, MYO3A, MYO3B, MYSM1, N4BP2, NAALADL1, NADK, NADK2, NAGK, NDFIP1, NDUFA10, NEDD4, NEDD4L, NEDD8-MDP1, NEK1, NEK10, NEK11, NEK2, NEK4, NEK5, NEK6, NEK9, NEURL1, NEURL1B, NEUROD2, NFE2L2, NHLRC1, NLK, NLRC3, NLRC4, NME2, NME3, NME4, NME5, NME6, NME7, NME8, NME9, NMRK1, NMRK2, NOL9, NPR1, NPR2, NPRL2, NPTN, NRBP1, NRBP2, NRK, NRP1, NRP2, NSMCE1, NSMCE2, NSMCE3, NSMCE4A, NT5C, NT5C1A, NT5C1B-RDH14, NT5C2, NT5C3B, NT5DC1, NT5DC2, NT5DC3, NT5DC4, NT5E, NT5M, NTPCR, NTRK1, NTRK2, NTRK3, NUAK1, NUAK2, NUCKS1, NUP133, NUP153, NUP155, NUP160, NUP188, NUP214, NUP35, NUP42, NUP43, NUP50, NUP54, NUP58, NUP62, NUP88, NUP98, OBSCN, OCRL, OS9, OTUB1, OTUB2, OTUD1, OTUD4, OTUD7A, OTUD7B, OTULIN, OXSR1, PACSIN1, PAF1, PAK1, PAK2, PAK3, PAK4, PAK5, PALS1, PALS2, PAN3, PANK1, PANK2, PANK4, PAPSS1, PAPSS2, PARK7, PARP1, PASK, PAX6, PAXIP1, PBK, PCGF1, PCNP, PDCL3, PDGFRA, PDGFRB, PDK1, PDK2, PDK4, PDLIM5, PDP2, PDPK1, PDXK, PDZD2, PDZD4, PDZRN4, PEDS1, PELI1, PELI2, PER2, PFKFB1, PFKFB2, PFKFB3, PFKL, PFKM, PGAM1, PGAM4, PGAM5, PGM2L1, PHC2, PHKA1, PHKA2, PHKB, PHKG1, PHKG2, PHLPP2, PHOSPHO1, PHPT1, PI4K2A, PI4KA, PI4KB, PIAS2, PIAS3, PIK3AP1, PIK3C2G, PIK3CA, PIK3CB, PIK3CG, PIK3R2, PIK3R3, PIK3R6, PIM1, PIM2, PIM3, PIN1, PIP4K2A, PIP4K2B, PIP4K2C, PIP4P1, PIP4P2, PIP5K1A, PIP5K1C, PIP5KL1, PJA2, PKD2L2, PKDCC, PKM, PKMYT1, PKN1, PKN2, PKN3, PLAU, PLK1, PLK2, PLK4, PLK5, PLPP1, PLPP2, PLPP3, PLPP4, PLPP5, PLPPR2, PLPPR3, PLPPR4, PML, PMVK, PNCK, PNKP, POLK, POM121, PON1, PPA2, PPEF1, PPEF2, PPFIA1, PPFIA2, PPFIA3, PPIL2, PPIP5K2, PPM1B, PPM1D, PPM1E, PPM1F, PPM1G, PPM1H, PPM1J, PPM1K, PPM1L, PPM1M, PPM1N, PPP1CA, PPP1CB, PPP1R12A, PPP1R12C, PPP1R13B, PPP1R14A, PPP1R14D, PPP1R15A, PPP1R15B, PPP1R16B, PPP1R1B, PPP1R1C, PPP1R3A, PPP1R7, PPP1R9A, PPP2CA, PPP2CB, PPP2R1A, PPP2R1B, PPP2R2A, PPP2R2B, PPP2R2D, PPP2R3A, PPP2R3B, PPP2R5A, PPP2R5C, PPP2R5E, PPP3CA, PPP3CB, PPP3CC, PPP3R1, PPP4C, PPP4R1, PPP6C, PPTC7, PRAG1, PRICKLE1, PRKAA2, PRKAB1, PRKAB2, PRKACA, PRKACB, PRKAG1, PRKAG2, PRKAG3, PRKAR1A, PRKAR1B, PRKAR2B, PRKCA, PRKCB, PRKCD, PRKCE, PRKCG, PRKCH, PRKCI, PRKCQ, PRKD1, PRKD3, PRKDC, PRKG1, PRKN, PRKRA, PRKX, PRMT3, PRPS1, PRPS2, PSEN1, PSKH1, PSMA1, PSMA2, PSMA3, PSMA4, PSMA6, PSMA7, PSMA8, PSMB10, PSMB11, PSMB2, PSMB6, PSMB7, PSMB8, PSMB9, PSMC1, PSMC3, PSMC4, PSMC5, PSMC6, PSMD1, PSMD11, PSMD12, PSMD13, PSMD2, PSMD3, PSMD4, PSMD5, PSMD6, PSMD8, PSMD9, PSME1, PSME2, PSMF1, PSMG2, PSTPIP2, PTEN, PTK2B, PTK6, PTK7, PTP4A1, PTP4A2, PTP4A3, PTPA, PTPN1, PTPN11, PTPN13, PTPN14, PTPN18, PTPN2, PTPN20, PTPN22, PTPN23, PTPN3, PTPN4, PTPN7, PTPN9, PTPRA, PTPRB, PTPRD, PTPRF, PTPRG, PTPRH, PTPRJ, PTPRK, PTPRN, PTPRQ, PTPRR, PTPRS, PTTG1IP, PUDP, PXK, PXYLP1, RAB40A, RAB40C, RABGEF1, RAD21, RAD23A, RAE1, RAG1, RAPGEF3, RASD2, RASSF1, RASSF5, RBBP6, RBCK1, RBX1, RC3H1, RC3H2, RELA, RELN, RET, RFFL, RFWD3, RING1, RIOK1, RIOK2, RIOK3, RIPK1, RIPK3, RNASEL, RNF10, RNF103, RNF111, RNF114, RNF115, RNF123, RNF125, RNF126, RNF128, RNF13, RNF130, RNF135, RNF138, RNF144A, RNF144B, RNF149, RNF152, RNF166, RNF167, RNF168, RNF169, RNF175, RNF180, RNF182, RNF185, RNF19A, RNF19B, RNF20, RNF212, RNF213, RNF216, RNF217, RNF220, RNF31, RNF38, RNF4, RNF40, RNF41, RNF43, RNF5, RNF8, RNGTT, ROCK1, ROCK2, ROR1, ROR2, ROS1, RP2, RPS27A, RPS6KA1, RPS6KA4, RPS6KA5, RPS6KA6, RPS6KB1, RPS6KB2, RPS6KC1, RPS6KL1, RSKR, RYK, SACM1L, SAE1, SART3, SBF1, SBK3, SCMH1, SCYL1, SCYL3, SEH1L, SELENOS, SENP2, SENP5, SEPHS1, SEPHS2, SEPTIN4, SGK1, SGMS2, SGPP2, SH3KBP1, SH3RF1, SH3RF2, SHC1, SHPRH, SIK1, SIK2, SIK3, SIRPA, SIRPD, SIRT1, SKAP1, SKP2, SLK, SMC1A, SMC5, SMC6, SMG1, SMURF1, SMURF2, SNAP23, SNRK, SOCS1, SOCS4, SOCS5, SOCS6, SOCS7, SORCS3, SP100, SPEG, SPHK1, SPHK2, SPHKAP, SPOP, SPOPL, SPRTN, SPRYD3, SPSB1, SPSB3, SPSB4, SRC, SRMS, SRP72, SRPK1, SRPK2, SRPK3, SSH1, SSH2, SSH3, STAG1, STAG2, STAMBP, STK10, STK11, STK11IP, STK17A, STK17B, STK24, STK25, STK3, STK31, STK32A, STK32B, STK32C, STK33, STK38, STK38L, STK39, STK4, STK40, STKLD1, STRADA, STRADB, STUB1, STYK1, STYXL1, SUMO1, SUZ12, SYK, SYNJ1, SYNJ2, TAB1, TAF1, TAF1L, TANK, TAOK1, TBCK, TBK1, TDG, TEC, TEK, TERF1, TESK1, TEX14, TGFB2, TGFBR2, TGFBR3, THNSL1, TIGAR, TJP1, TK1, TK2, TKFC, TLK1, TMPRSS15, TNFAIP3, TNIK, TNIP1, TNK2, TNKS, TNNI3K, TNS2, TPK1, TPP2, TPR, TPTE2, TRAF2, TRAF3, TRAF3IP3, TRAF5, TRAF6, TRAF7, TRIB1, TRIB3, TRIM11, TRIM13, TRIM17, TRIM21, TRIM22, TRIM24, TRIM27, TRIM3, TRIM31, TRIM32, TRIM33, TRIM36, TRIM37, TRIM38, TRIM39, TRIM4, TRIM41, TRIM56, TRIM58, TRIM6, TRIM62, TRIM63, TRIM67, TRIM68, TRIM71, TRIM72, TRIML1, TRIML2, TRIP12, TRPC4AP, TRPM4, TRPM6, TRPM7, TRRAP, TSKS, TSPAN17, TSPYL5, TSSK1B, TSSK6, TTBK1, TTBK2, TTC3, TTN, TULP4, TWF1, TWF2, TXK, TYRO3, TYROBP, UBA1, UBA2, UBA6, UBAC1, UBC, UBE2B, UBE2C, UBE2D1, UBE2D2, UBE2D3, UBE2D4, UBE2E1, UBE2E2, UBE2E3, UBE2H, UBE2I, UBE2J2, UBE2M, UBE2O, UBE2Q1, UBE2R2, UBE2S, UBE2T, UBE2V1, UBE2Z, UBE3A, UBE3B, UBE3D, UBE4A, UBE4B, UBLCP1, UBOX5, UBQLN1, UBR1, UBR2, UBR4, UBR5, UBXN1, UBXN2A, UCHL1, UCHL3, UCHL5, UCK1, UCK2, UCKL1, UFD1, UFL1, UGP2, UHMK1, UHRF2, ULK1, ULK3, ULK4, UNKL, USP10, USP11, USP12, USP13, USP14, USP15, USP16, USP17L2, USP18, USP19, USP2, USP24, USP25, USP26, USP28, USP3, USP30, USP32, USP33, USP34, USP35, USP36, USP37, USP4, USP40, USP42, USP45, USP46, USP48, USP49, USP5, USP50, USP51, USP7, USP8, USP9Y, UVSSA, VPS28, VRK1, VRK2, VRK3, WDR48, WDSUB1, WDTC1, WEE2, WFS1, WHR1, WNK1, WNK2, WNK3, WNK4, WNT1, WRN, WSB1, WSB2, WWP1, XPC, XRCC4, XYLB, YWHAZ, ZAP70, ZBTB16, ZC3HC1, ZMYND8, ZNF207, ZNF738, ZNRF1, ZYG11B

Column: MSB-14-e8064-s006.xlsx-Table_EV5-EnsemblGeneID
Caption: that target structural subunits of the NPC (Figs 3B and EV4B, Tables EV3 and **EV5**)  Table EV5  Click here for additional data file
Genes (31): CKMT1A, DNAJA1, EIF3F, HSPA5, HUWE1, KALRN, KCNH1, MAST2, MED17, NUP133, NUP153, NUP155, NUP160, NUP43, NUP62, NUP98, PPP1R14A, PPP2R2D, PSMA2, PSMA6, PSMB2, PSMD1, PTPN23, RET, RNF182, SEH1L, SSH3, STK40, UBA2, UCK1, WNK1

Column: MSB-14-e8064-s006.xlsx-Table_EV5-AssociatedGeneName
Caption: that target structural subunits of the NPC (Figs 3B and EV4B, Tables EV3 and **EV5**)  Table EV5  Click here for additional data file
Genes (32): CKMT1A, DNAJA1, EIF3F, HSPA5, HUWE1, KALRN, KCNH1, MAST2, MED17, NUP133, NUP153, NUP155, NUP160, NUP43, NUP62, NUP98, PCLAF, PPP1R14A, PPP2R2D, PSMA2, PSMA6, PSMB2, PSMD1, PTPN23, RET, RNF182, SEH1L, SSH3, STK40, UBA2, UCK1, WNK1

Column: MSB-14-e8064-s007.xlsx-Table_EV6-targeted_gene
Caption: profiling of both the mAb414 staining features as well as the cell morphology features (**Table EV6**)  Table EV6  Click here for additional data file
Genes (9): HSPA5, NUP107, NUP133, NUP153, NUP155, NUP160, NUP43, NUP62, NUP98

Column: MSB-14-e8064-s005.xlsx-Table_EV4-EnsemblGeneID
Caption: identified 49 perturbations including 14 perturbations that target proteasome subunits (Figs 3A and EV4A, **Table EV4**)  Table EV4  Click here for additional data file
Genes (48): CAD, CHMP3, CTDP1, DGKD, DNAJB2, FASTK, HSPA5, KCNH1, MAP2K3, MAPKAPK3, MARCHF6, MED17, MPRIP, NADK2, PAF1, PIP5K1A, PKMYT1, PPIL2, PSMA1, PSMA2, PSMA4, PSMA6, PSMA7, PSMB2, PSMB6, PSMB7, PSMC1, PSMD1, PSMD11, PSMD12, PSMD6, PSMD8, PTPN23, RELA, RNF115, RNF149, RNGTT, SBK3, SRP72, SSH1, STRADA, TRIB3, TRIM36, UBE2M, UBE2Q1, USP8, VRK3, WDTC1

Column: MSB-14-e8064-s005.xlsx-Table_EV4-AssociatedGeneName
Caption: identified 49 perturbations including 14 perturbations that target proteasome subunits (Figs 3A and EV4A, **Table EV4**)  Table EV4  Click here for additional data file
Genes (49): CAD, CHMP3, CTDP1, DGKD, DNAJB2, FASTK, HSPA5, KCNH1, MAP2K3, MAPKAPK3, MARCHF6, MED17, MPRIP, NADK2, PAF1, PCLAF, PIP5K1A, PKMYT1, PPIL2, PSMA1, PSMA2, PSMA4, PSMA6, PSMA7, PSMB2, PSMB6, PSMB7, PSMC1, PSMD1, PSMD11, PSMD12, PSMD6, PSMD8, PTPN23, RELA, RNF115, RNF149, RNGTT, SBK3, SRP72, SSH1, STRADA, TRIB3, TRIM36, UBE2M, UBE2Q1, USP8, VRK3, WDTC1

Column: MSB-14-e8064-s002.xlsx-Table_EV1-Gene
Caption: of transfected cells, indicating that we can reliably select functional gRNA sequences (Fig 1H, **Table EV1**)  Table EV1  Click here for additional data file
Genes (25): ADIPOR1, AP2B1, APEX1, CAV1, CSNK2A1, CSNK2B, DYRK3, FYN, GABARAP, GSK3B, HDAC1, HIF1A, HPRT1, LAMP1, MAP2K2, MCM6, MKI67, MYO1E, NOTCH2, PAK2, PFKM, RAB8A, TFRC, TGFBR1, VPS35

Column: MSB-14-e8064-s002.xlsx-Table_EV1-GeneId
Caption: of transfected cells, indicating that we can reliably select functional gRNA sequences (Fig 1H, **Table EV1**)  Table EV1  Click here for additional data file
Genes (25): ADIPOR1, AP2B1, APEX1, CAV1, CSNK2A1, DYRK3, FYN, GABARAP, GSK3B, HDAC1, HIF1A, HPRT1, LAMP1, MAP2K2, MCM6, MKI67, MYO1E, NOTCH2, PAK2, PFKM, RAB8A, TAFAZZIN, TFRC, TGFBR1, VPS35
